Gene lists read by software from the paper's tables and supplementary files (Rummagene). Names were converted to human gene symbols, whatever the organism studied; row order is not kept.

Genes (8): APOE, APP, CLU, FARP1, GPX4, HDAC4, MAPT, PSEN2
Column: genes-16-00782.nxml-Table_1-Gene

Paper: PMC12294458
